Paper: PMC12014487
Source: Rummagene, which extracts columns of genes from supplementary tables. Genes are given as human symbols even where the study used another organism, and not in the table's order.

Column: 41390_2024_3376_MOESM1_ESM.pdf-4-Unnamed_0
Genes (18): SOD2, MUC1, TJP1, TLR4, VCAM1, ERBB2, FGF2, CXCL8, FABP2, HIF1AN, MYD88, CASP3, VEGFA, MUC2, HIF1A, LGALS3, NOS2, OCLN
